Paper: PMC12449339
Gene lists read by software from the paper's tables and supplementary files (Rummagene). Names were converted to human gene symbols, whatever the organism studied; row order is not kept.

Column: 439_2025_2760_MOESM3_ESM.xlsx-Tabelle1-Unnamed_1
Genes (60): HNRNPD, SIRT4, BRPF1, MRPL21, RPL35, ATXN2L, SMC1A, POLR3B, C10orf88, DHX40, PKM, SMYD5, CHTOP, PRMT6, POLDIP3, RBM14-RBM4, SIRT6, RPS15, ERI3, CLPB, PSMC5, CNBP, RPS12, PSTK, MRPL13, RPL29, KMT2D, ATP8A1, SRSF7, RNPS1, RPL11, KDM3A, RPS15A, RPL37, PUS10, KAT6A, RPS17, TARS2, HDAC2, EIF4A2, CCT7, RPL10A, DDX55, DALRD3, IGHMBP2, HDAC1, CSTF2T, KIF5B, MRPS7, HSPD1, CDC40, KIF22, ALKBH3, DCP1A, MRPL30, SRCAP, DDX59, SLC4A1AP, FTSJ3, TYW5

Column: 439_2025_2760_MOESM4_ESM.xlsx-Tabelle1-Unnamed_1
Genes (277): GSTA4, KIF22, GGA3, SCAND1, AP3S2, SRCAP, SMG7, CLPB, MKRN2OS, MTBP, SNRNP27, BMS1, MTIF2, PDZD9, CCNL1, TIMM29, DCT, POLR3E, ECE2, HDAC2, IBA57, CHODL, H1-2, HSPD1, SLC4A1AP, TMEM107, MTF2, PRMT6, CCNC, TTC21B, KAT6A, C10orf88, TSC1, JMJD4, NOP58, ZC3H6, HDAC1, GIT2, SUPT7L, MRPL30, H4C2, ISY1, ZNF839, TMEM259, LOC102724652, ZNF561, BROX, HNRNPD, TMEM198, GTF3C6, FOXO3, H3C2, DDX59, MRPL21, USP9X, FAHD2A, KCTD10, ADPRS, CSTF2T, YIPF2, REV3L, ZBTB45, VPS45, PSTK, KDM3A, ISY1-RAB43, SIRT4, RBM14, DDAH1, ZKSCAN2, D2HGDH, HMGN4, ANO8, RCCD1, TOR1AIP1, UBE3B, ALDOA, GFI1B, MAN2C1, CCDC106, CHTOP, FOXK1, CALM1, COX19, TIGD5, ATXN7L2, BORCS6, BRPF1, KIF5B, PRCC, BCAR3, ANKRD24, NUDCD3, RBM14-RBM4, HSPE1, PTPN21, PRKAG2, RNF13, BRWD1, PDE4A, DPP9, H1-6, FBXO22, FYN, KMT5B, HSPE1-MOB4, PUS10, POLR3B, KANSL3, PCLAF, RBBP5, MDH1, RIBC1, RPL35, ZMPSTE24, RTTN, KCTD2, ZNF408, H2AC4, SNRPD3, AJUBA, FBXO36, TRIP4, SUGCT, RPS15A, HUS1, TOR1AIP2, ATXN2L, STX16, VPS51, ITSN1, SIRT6, MKRN2, HEXA, ZNF770, UBE2I, RPS17, MTERF4, BRD2, PIH1D2, PAM, C14orf93, PKM, SLC3A2, CITED2, DNAJC25, ARPC5L, CDC25C, PTEN, PEX13, CFAP298, GPD2, SSBP1, PSMC5, WDR38, STARD7, IDE, POLG, LANCL2, FER1L5, ZSCAN12, S100A13, METTL25, RPL11, EIF2D, FAM53C, ITFG2, CD164, EIF4A2, CROCC, SMC1A, ARHGAP1, TMEM41A, ZNF581, RPS12, ZER1, DALRD3, DDX55, H4C3, CNBP, EIF1, MRPL13, DCP1A, USP1, KMT2D, TYW5, GABPB2, NDUFAF3, TARS2, CTNNB1, PAIP1, AIDA, POLDIP3, FTSJ3, KCTD5, EFCAB7, SNAP47, PASK, TRIM44, DRG2, PRKAB2, ERI3, CNN2, MYL12A, CCDC97, IMPDH2, TLCD3B, CCDC59, LZIC, RPS15, NUF2, CHPF, EEF1D, KPTN, QRICH1, RPL29, ALKBH3, MRPL48, TMA16, CCT7, NKAPD1, PAXBP1, GUCD1, GTPBP3, ILF2, SRSF7, TRIP12, CCN1, SMYD5, TRIM41, TEKT2, CNBD2, ANKRD13A, MPLKIP, CTNNA3, MITD1, RSPH3, MRPS7, BNIP1, ALG3, RNPS1, SLC35A3, FEM1B, PDCD6IP, NDC1, ATP8A1, TIMELESS, DMAP1, RBM39, NMNAT1, ALG10B, RPL10A, SFSWAP, MAZ, CRYZL1, C21orf91, IGHMBP2, CDC40, MYL12B, SURF6, CCAR2, C8orf58, RNF187, DHX40, DISP3, TEFM, ITGB1, DNAJC25-GNG10, KLLN, PPCDC, RPL37, SF3A3, PRADC1, POU2F1, PSD, RGS5, ZNFX1
